Paper: PMC4347970
Gene lists read by software from the paper's tables and supplementary files (Rummagene). Names were converted to human gene symbols, whatever the organism studied; row order is not kept.

Column: 12953_2015_67_MOESM2_ESM.docx-0-Gene_name
Genes (6): GLUD1 SFN CD36 IRF3 SDHA EIF2A

Column: 12953_2015_Article_67.pdf-4-Gene
Genes (12): FLNA LASP1 PCK1 ADH6 NDUFB3 CD36 ENO3 ALDH8A1 GLUD1 SDHA PGGHG ACSF2

Column: 12953_2015_Article_67.pdf-5-SEPT12
Genes (18): DENR EIF2A DYNC2H1 ARHGDIB CHTOP ARHGAP45 SERPINB5 HMGN1 MYO1G MMS19 HMGB3 RPS10 TIA1 IRF3 GIT2 HMGB1 PLD1 EIF2S2

Column: 12953_2015_Article_67.pdf-6-Unnamed_1
Genes (6): FTH1 PNKD TIMM8A GLUL ILF3 COX7C
